Source: Rummagene, which extracts columns of genes from supplementary tables. Genes are given as human symbols even where the study used another organism, and not in the table's order.

Genes (9): SELPLG KCNN3 PHLPP1 MUC6 CDC27 VCF2 CNN2 NOTCH3 IVL
Column: MGG3-8-e1386-s001.xlsx-18N-015_denovo-Gene_refGene; MGG3-8-e1386-s001.xlsx-18N-015_denovo-Ensembl_gene_id
Caption: Research Exome V6 Kit (Agilent) was used to perform WES of PBL samples from **S1**  File S1  Click here for additional data file

Paper: PMC7507324
